Paper: PMC10363060
Gene lists read by software from the paper's tables and supplementary files (Rummagene). Names were converted to human gene symbols, whatever the organism studied; row order is not kept.

Column: 438_2023_2033_MOESM1_ESM.docx-0-Gene_Name
Caption: Supplementary file1 (DOCX 160 KB)
Genes (15): ARID3A BANP BCL2 BRD4 KLF5 LIN28B MDM2 MYCN NCOA3 NEDD4 RRAS2 SKI STRA6 TBC1D1 XCL1

Column: 438_2023_2033_MOESM1_ESM.docx-1-Gene_Name
Caption: Supplementary file1 (DOCX 160 KB)
Genes (7): CDKN3 CKS1B MMS22L MRE11 PAK1 ROCK1 RRAS2
